Gene lists read by software from the paper's tables and supplementary files (Rummagene). Names were converted to human gene symbols, whatever the organism studied; row order is not kept.

Genes (27): IL12B, RGS1, TNFRSF1A, KIF21B, HLA-DRB1, TAGAP, METTL1, STAT3, CD40, CBLB, MLANA, IL12A, IL7R, EOMES, HLA-B, CLEC16A, TMEM39A, MPHOSPH9, THADA, KIF1B, IRF8, CD226, CD58, EPS15L1, ZMIZ1, CD6, IL2RA
Column: v1.xml-Table_2-Locus_200Kbp

Genes (32): ORMDL3, PTGER4, IL2RA, ZNF365, CCR6, PTPRK, CD226, IL17REL, RGS1, IL12B, TNFAIP3, CD40, REL, RUNX3, ZMIZ1, ICOSLG, CTSH, SPRED2, TAGAP, JAK2, CDH1, IL23R, CLEC16A, BACH2, SH2B3, PLEK, STAT3, CD69, ATG16L1, ITGAM, SOCS1, PSMG1
Column: v1.xml-Table_3-Gene_locus

Paper: PMC3247076
